Source: Rummagene, which extracts columns of genes from supplementary tables. Genes are given as human symbols even where the study used another organism, and not in the table's order.

Genes (19): ACADM, ASPA, ATP7B, CFTR, CYP21A2, DHCR7, DYNC2H1, ERCC2, FKTN, GJB2, HBB, HEXA, NPHS1, PAH, PMM2, SLC26A4, TNXB, TYR, XPC
Column: v1.xml-Table_1-OMIM_gene_name

Genes (19): ABCC8, AHI1, ALDOB, ANO10, BCKDHB, CEP290, CHRNE, COL7A1, CPT2, FANCC, G6PC1, GAA, GBE1, GRIP1, MMUT, NAGA, OCA2, SMPD1, USH2A
Column: v1.xml-Table_2-OMIM_gene_name

Genes (25): ABCA3, AGA, AGXT, AIRE, BBS2, CCDC88C, CNGB3, CYP11A1, CYP27A1, DHDDS, FAH, FMO3, GALT, GBA1, GNPTAB, MCOLN1, MCPH1, MMACHC, PCDH15, PRF1, SCO2, SLC19A3, SLC37A4, TF, TMEM216
Column: v1.xml-Table_3-OMIM_gene_name

Genes (23): ACADVL, ACAT1, ALPL, ARSA, ASL, BBS1, BTD, CBS, CC2D2A, CLCN1, CYP27B1, EVC2, FKRP, IDUA, LRP2, MCCC2, MLC1, MVK, PKHD1, POLG, RARS2, RNASEH2B, SLC26A2
Column: v1.xml-Table_4-OMIM_gene_name

Genes (11): BLM, CLRN1, DLD, ELP1, FXN, HBA1, HBA2, HPS1, HPS3, NEB, SMN1
Column: v1.xml-Table_5-OMIM_gene_name

Genes (16): ABCD1, AFF2, ARX, DMD, F8, F9, FMR1, GLA, L1CAM, MID1, NR0B1, OTC, PLP1, RPGR, RS1, SLC6A8
Column: v1.xml-Table_6-OMIM_gene_name

Paper: PMC8488021
